Paper: PMC10199085
Source: Rummagene, which extracts columns of genes from supplementary tables. Genes are given as human symbols even where the study used another organism, and not in the table's order.

Column: 41598_2023_33391_MOESM1_ESM.docx-0-Unnamed_0; 41598_2023_33391_MOESM1_ESM.docx-1-; 41598_2023_Article_33391.nxml--Genes
Caption: Screening of the 5 candidate genes identified 300 variants; and **1**  Supplementary Information
Genes (5): ABCB11, ABCB4, ATP8B1, NR1H4, TJP2
